Paper: PMC6151027 (part 5 of 6)
Gene lists read by software from the paper's tables and supplementary files (Rummagene). Names were converted to human gene symbols, whatever the organism studied; row order is not kept.

Column: 12864_2018_5080_MOESM3_ESM.xlsx-E20-D3_1775_AR-DEGs-Symbol
Genes (1765): AACS, AADACL2, AASS, ABAT, ABCA3, ABCA8, ABCB11, ABCB9, ABCC6, ABCC8, ABCC9, ABCD2, ABCF2, ABCG8, ABHD5, ABI3, ABI3BP, ABLIM1, ABLIM2, ABRACL, ABTB1, ACACA, ACAD11, ACADSB, ACAT2, ACBD7, ACER3, ACHE, ACKR3, ACLY, ACMSD, ACOT8, ACOX2, ACSBG2, ACSL3, ACSL5, ACTG1, ACTN1, ACTR2, ACTR3, ACTR3B, ACTR6, ADA, ADAM10, ADAM28, ADAMTS17, ADAMTS5, ADCY5, ADGRF5, ADGRL4, ADH1C, ADHFE1, ADIPOQ, ADIPOR2, ADRA1B, ADSL, AFF1, AFMID, AGA, AGAP3, AGL, AGPAT2, AGRN, AGXT2, AHCYL1, AHSA1, AIDA, AIFM2, AK1, AK2, AK3, AK4, AKAP12, AKAP19, AKIP1, AKR1A1, AKR1D1, ALCAM, ALDH1A1, ALDH1A2, ALDH6A1, ALDH9A1, ALDOC, ALG14, ALG6, ALG8, ALKAL2, AMD1, AMDHD1, AMT, ANG, ANGPT4, ANGPTL3, ANGPTL4, ANK2, ANKH, ANKRD49, ANKRD50, ANKRD9, ANLN, ANO1, ANP32B, ANTXR1, ANTXRL, ANXA13, AP1AR, AP2A2, AP3S1, AP3S2, APIP, APLP2, APOB, AQP1, ARG2, ARHGAP11A, ARHGAP19, ARHGEF1, ARHGEF10, ARHGEF18, ARHGEF39, ARHGEF9, ARL6, ARL9, ARSB, ARSD, ARSH, ARSK, ASB13, ASB5, ASCL1, ASF1A, ASMTL, ASPH, ASPM, ASS1, ATAD2, ATAD5, ATF4, ATG12, ATG13, ATN1, ATOSA, ATP1A1, ATP1B3, ATP23, ATP2B2, ATP5PO, ATP6AP1, ATP6AP2, ATP7B, ATP8A1, ATR, AURKA, B2M, B3GALNT1, B4GALT6, BACE2, BACH1, BAG3, BAG5, BAIAP2L1, BAK1, BARD1, BASP1, BATF3, BAZ1A, BCHE, BCKDHB, BCL2A1, BCL2L1, BCL2L14, BCL2L15, BDH1, BDH2, BECN1, BEND4, BHLHE40, BHLHE41, BIRC5, BLM, BLMH, BLVRA, BMP10, BMP5, BMS1, BNIP3, BORA, BORCS6, BPNT1, BRCA1, BRCA2, BRD1, BRF1, BRI3BP, BRINP1, BRIX1, BSG, BST1, BTG2, BUB1, BUB1B, BZW1, C12orf75, C1D, C1QTNF7, C1R, C1S, C5, C6, C7, C8A, C8B, C8G, CA13, CA5A, CABIN1, CACHD1, CACNA1D, CADPS2, CAMK4, CAPRIN2, CAPZA1, CASK, CASP1, CASP2, CASP8, CAST, CAVIN1, CBR1, CBY1, CCBE1, CCDC15, CCDC51, CCDC57, CCDC82, CCDC92, CCNA2, CCNB2, CCNB3, CCNE2, CCNF, CCNG2, CCSAP, CCT4, CCT5, CCT6A, CCT7, CCT8, CD24, CD36, CD99L2, CDC123, CDC16, CDC20, CDC25A, CDC37L1, CDC42BPA, CDC42EP3, CDC42SE2, CDC7, CDCA3, CDCA4, CDCA7, CDH2, CDH5, CDHR2, CDK1, CDKN2A, CDKN2B, CDKN3, CDO1, CDT1, CDV3, CEMIP, CENPC, CENPE, CENPF, CENPH, CENPI, CENPK, CENPL, CENPM, CENPN, CENPO, CENPP, CENPQ, CENPT, CENPU, CENPW, CEP192, CEP43, CEP55, CEP78, CEP85L, CEPT1, CES1, CETP, CFAP210, CFAP36, CFI, CGAS, CHAC1, CHAF1A, CHAF1B, CHIA, CHID1, CHKA, CHMP4C, CHORDC1, CHP1, CHRNA7, CHTF8, CIDEC, CINP, CIP2A, CIRBP, CISD3, CKAP2, CKLF, CKS1B, CLDN1, CLDN2, CLDN5, CLMN, CLNS1A, CLUH, CLYBL, CMBL, CNOT6, CNP, CNTF, COA7, COBLL1, COCH, COL14A1, COL18A1, COL1A1, COL1A2, COL24A1, COL3A1, COL5A1, COL5A2, COL6A1, COL6A2, COLEC10, COLEC11, COPS3, COPS5, COQ10B, CORO2A, COX18, COX5A, CP, CPAP, CPB2, CPEB3, CPED1, CPN1, CPNE8, CPPED1, CPQ, CPSF4, CPT1A, CRAMP1, CREB3L2, CREB3L3, CREBL2, CREBRF, CREG1, CRHBP, CRHR2, CRIM1, CRIP2, CRISPLD1, CRMP1, CROT, CRTC1, CRY2, CRYBG3, CSRNP1, CSTF1, CTBP1, CTDSPL, CTNND2, CTSO, CTSV, CUEDC2, CUL4A, CXCL12, CYB5B, CYB5D2, CYB5R3, CYFIP2, CYP1A1, CYP1A2, CYP27A1, CYP2R1, CYP2U1, CYP39A1, CYP4B1, CYP4V2, CYP7A1, DAB1, DAB2IP, DAPP1, DARS1, DBF4, DCAF10, DCAF12, DCBLD1, DCDC2, DCK, DCLRE1A, DCN, DCPH1, DCTD, DDC, DDI2, DDX47, DEGS1, DENND10, DENND4A, DEPDC1, DEPDC1B, DESI1, DGKQ, DGKZ, DGUOK, DHCR24, DHCR7, DHFR, DHODH, DHRS3, DHX29, DHX33, DIAPH3, DIDO1, DIO3, DIS3L, DLC1, DLGAP5, DMBT1, DMXL2, DNA2, DNAAF4, DNAAF6, DNAJA1, DNAJB6, DNAJC12, DNAJC3, DNAJC5, DNAJC9, DNM1, DOCK2, DOCK7, DOCK9, DPP4, DPP8, DRAM1, DRD4, DSCC1, DTL, DTNA, DUS1L, DUSP1, DUSP11, DUSP14, DUSP23, DUSP4, DUSP8, DUT, DYNC1I1, DYNC1I2, DYNC1LI1, DYNC2LI1, DYNLT1, DZIP1, E2F1, E2F7, E2F8, E4F1, EAF1, EAF2, ECHDC2, ECHS1, ECI2, ECPAS, ECT2, EDNRA, EEF2KMT, EGFL7, EGFR, EGR1, EHBP1, EHD3, EHHADH, EIF1AY, EIF2AK2, EIF3A, EIF5B, ELF3, ELOVL1, ELOVL2, ELOVL5, ELOVL6, ELP6, EME1, ENAH, ENOX1, ENPEP, ENPP2, ENPP3, ENTPD6, ENTREP1, ENY2, EPB41, EPHA1, EPHX1, EPHX2, EPN2, EPS15, ERCC6L, EREG, ERG, ERI2, ERMARD, ERO1B, ERRFI1, ESCO2, ESPL1, ESRRG, ETFBKMT, ETFRF1, ETNK2, ETNPPL, EVI5, EVL, EXD3, EXO1, EXOG, EXOSC7, EXTL2, EYA3, EZH2, F11, F2, F2RL1, F5, F8, F9, FA2H, FAAP24, FABP1, FABP5, FABP7, FADS1, FADS2, FADS6, FAM110B, FAM114A1, FAM135A, FAM149A, FAM177A1, FAM20A, FAM53A, FANCC, FANCG, FANCI, FANCL, FARP1, FASN, FAT1, FBH1, FBLN1, FBLN2, FBP2, FBRSL1, FBXL20, FBXO22, FBXO32, FBXO33, FBXO39, FCHSD2, FDFT1, FDPS, FDXR, FECH, FEN1, FER1L6, FGA, FGD3, FGFR2, FGFR3, FGFRL1, FHIT, FHL2, FIGNL1, FITM2, FKBP10, FKBP1B, FKBP5, FMNL2, FMR1, FN3K, FNDC3A, FNDC3B, FNIP1, FOXO4, FOXP2, FREM1, FRK, FRY, FSBP, FST, FSTL1, FUBP3, FUCA1, FXN, FYN, FZD2, FZD4, FZD5, FZD6, G0S2, G2E3, G6PC2, GAA, GAB2, GABARAPL1, GADD45A, GADD45B, GALC, GALNT18, GALNT7, GARNL3, GAS2, GAS2L3, GATA5, GATD1, GATM, GBE1, GCLC, GCNT4, GCNT7, GDA, GDF2, GDPD5, GFRA3, GGACT, GGPS1, GGT5, GHR, GIMD1, GINS1, GJA1, GLB1L, GLB1L2, GLCCI1, GLDC, GLE1, GLIPR2, GLRX2, GLTP, GLUL, GM2A, GMNN, GNB1L, GNG10, GNG12, GNPAT, GOLIM4, GPAM, GPAT4, GPCPD1, GPLD1, GPR39, GPRC5A, GPSM2, GPT2, GRAMD1B, GRIP2, GRK5, GSTA3, GSTA4, GSTO1, GSTZ1, GTF2H3, GTSE1, GUCA2B, GULP1, H2AZ1, HACD2, HADHB, HAO2, HARBI1, HASPIN, HAT1, HAUS1, HAUS3, HAUS6, HAUS8, HAVCR1, HBP1, HDAC4, HDAC9, HDX, HEBP1, HELLS, HEMK1, HES4, HEXD, HEXIM1, HGD, HGSNAT, HHIP, HIC2, HIP1R, HIPK2, HIVEP1, HJURP, HKDC1, HLCS, HMBOX1, HMGB2, HMGCL, HMGCR, HMGN2, HMGN5, HMMR, HMOX1, HMOX2, HNRNPA0, HNRNPA2B1, HNRNPDL, HNRNPM, HPCAL1, HPS5, HSD17B12, HSD17B7, HSD3B2, HSP90AA1, HSP90AB1, HSP90B1, HSPA4L, HSPD1, HSPH1, HTATIP2, HVCN1, HYAL1, HYI, HYLS1, ICE1, ICE2, ID2, IDH1, IDI1, IDNK, IFI27L2, IFI6, IFIH1, IFNLR1, IFT22, IFT80, IGF1R, IGF2BP2, IGFALS, IGFBP1, IGFBP2, IGFBP7, IKZF5, IL13RA1, IL1R1, IL1RAP, IL20RA, IL31RA, IMPA2, INCENP, INIP, INO80C, INPP5A, INSIG1, INSR, INSYN2A, INTS7, IP6K2, IQGAP2, IQSEC1, IRF1, IRS4, ITGB2, ITGB3BP, ITGB5, ITGBL1, ITIH2, ITM2B, ITM2C, ITPR3, IVNS1ABP, JAK1, JAM2, JARID2, JAZF1, JCAD, JMJD6, JPH1, JPT1, KAT2B, KAT7, KCNJ8, KCNK4, KCNK5, KCNMA1, KCTD14, KCTD6, KDM4A, KDM4B, KDM8, KDSR, KHDRBS3, KIAA0232, KIAA0930, KIAA1210, KIF11, KIF14, KIF15, KIF18A, KIF20A, KIF23, KIF24, KIF4A, KIFAP3, KIZ, KLB, KLF12, KLF13, KLF2, KLHL2, KLHL25, KLHL3, KMO, KMT2E, KNL1, KNSTRN, KNTC1, KPNA2, KRT19, KRT20, KRT7, KXD1, KYNU, L2HGDH, L3HYPDH, LACC1, LAMB1, LAMB3, LAMP2, LAP3, LAPTM4B, LARP1, LATS1, LBR, LCAT, LDLR, LDLRAD4, LDLRAP1, LEAP2, LECT2, LGALS2, LGALS8, LGALSL, LGI1, LHFPL5, LHFPL6, LIFR, LIG1, LIMA1, LIMK1, LIMS1, LIPA, LIPC, LIPG, LIPI, LLPH, LMF1, LMNB1, LMO7, LNPK, LONRF1, LONRF2, LOX, LOXL1, LPCAT3, LPIN2, LPL, LRP1, LRP2BP, LRP5, LRRC23, LRRC39, LRRC40, LRRC52, LRRC8B, LRRFIP1, LSM3, LSM4, LSM7, LSM8, LSP1, LSS, LUC7L3, LY6E, LYAR, LYN, LYPLAL1, LYZ, MAD2L1, MAD2L1BP, MAGI2, MAN1A1, MAN1B1, MAN2A1, MANBA, MAOA, MAP1LC3A, MAP1LC3B, MAP2K2, MAP3K7CL, MAPK6, MAPK8IP3, MASP1, MASP2, MASTL, MAT1A, MATN2, MBL2, MBNL2, MCCC1, MCCC2, MCF2L, MCM2, MCM3, MCM4, MCM5, MCM6, MCPH1, MDK, ME1, MEAK7, MED13, MED13L, MEF2A, MEF2C, MEF2D, MELTF, MEMO1, METAP1, METTL22, METTL23, METTL24, MFSD2A, MGARP, MGLL, MGME1, MGST3, MIF, MIS12, MIS18A, MIS18BP1, MKI67, MLEC, MLH1, MMADHC, MMP1, MOB1B, MOB4, MOCS1, MOCS2, MOG, MOGAT1, MPC1, MPP1, MPPE1, MPPED1, MRE11, MRPL14, MRPL27, MRPS18A, MRPS22, MRPS26, MRPS31, MRPS35, MSH6, MSMO1, MST1, MT3, MT4, MTBP, MTCL1, MTFR2, MTIF2, MTTP, MTURN, MTUS1, MUSTN1, MVB12B, MVD, MXD4, MXRA8, MYBL1, MYBL2, MYC, MYCT1, MYL4, MYO1C, N4BP2L1, NAAA, NABP1, NAE1, NAMPT, NANS, NAPEPLD, NARF, NASP, NBN, NCALD, NCAM1, NCAPD2, NCAPD3, NCAPG, NCAPH, NCKAP5, NCOA7, NDC1, NDC80, NDE1, NDRG1, NDUFA10, NDUFC2, NDUFS4, NEBL, NEDD4, NEDD9, NEGR1, NEIL3, NEK2, NEK3, NEK7, NEMP2, NEO1, NEU2, NFIL3, NFYC, NGEF, NHP2, NID1, NID2, NIF3L1, NIPAL3, NIPAL4, NIPSNAP1, NIPSNAP2, NIPSNAP3A, NIT2, NLK, NLN, NME4, NMI, NMRK1, NOM1, NOP14, NOS2, NPHP3, NPTX2, NR0B2, NR1D2, NR1H4, NRDE2, NRG2, NRSN1, NRXN1, NSDHL, NSMCE3, NSMCE4A, NSUN3, NT5C2, NT5C3A, NT5C3B, NTRK2, NTSR1, NUB1, NUBP2, NUBPL, NUDT1, NUDT16L1, NUDT8, NUF2, NUFIP2, NUMB, NUP107, NUP155, NUP160, NUP210, NUP35, NUP37, NUP42, NUP43, NUP50, NUP54, NUSAP1, NUTF2, ODC1, ODF2, OGA, OGDHL, OGFOD3, OGN, OGT, OIP5, OLA1, OLFM3, OPTN, ORAI2, ORC1, ORC4, ORC5, ORMDL1, OSBPL10, OSGIN1, OSMR, OXCT1, OXNAD1, P4HA1, PA2G4, PABIR2, PACRG, PAH, PAICS, PALMD, PAM, PANK1, PANK3, PAPSS2, PAQR7, PARP14, PARP4, PARP9, PBK, PCDH1, PCMTD1, PCMTD2, PCNA, PCYOX1, PDCD4, PDE3B, PDE5A, PDGFRL, PDHA1, PDHB, PDK4, PDLIM1, PECAM1, PECR, PEMT, PER3, PEX1, PEX10, PEX6, PFKL, PGD, PGK1, PGM2, PGP, PHACTR2, PHACTR4, PHF3, PHF5A, PHLDA2, PHOSPHO1, PHPT1, PID1, PIDD1, PIGC, PIK3AP1, PIK3IP1, PIM3, PIP5K1B, PISD, PITPNB, PIWIL1, PKD2, PKHD1, PKN3, PKP2, PLA2G15, PLA2G6, PLA2G7, PLA2R1, PLCXD1, PLEKHA3, PLIN2, PLK1, PLK4, PLPP1, PLPP3, PLXNA4, PMFBP1, PMP22, PNISR, PNPLA3, PNRC1, PNRC2, POC1A, POC1B, POC5, POF1B, POLA1, POLDIP2, POLE3, POLG2, POLR2B, POMP, POSTN, PPA1, PPARA, PPARD, PPARG, PPARGC1A, PPAT, PPFIBP2, PPIC, PPM1A, PPM1K, PPP1R13B, PPP1R1B, PPP1R3B, PPP1R8, PPP2R3A, PPP2R5D, PPP4R2, PRC1, PRELID1, PRELID3A, PREX2, PRKCD, PRKCE, PRMT3, PRMT7, PRNP, PROC, PROM1, PROS1, PROZ, PRR11, PRR15L, PRRG1, PRSS23, PRTFDC1, PSAT1, PSEN2, PSIP1, PSMA2, PSMA3, PSMB3, PSMC3IP, PSMD14, PSME3, PSMG1, PSMG2, PSPH, PTCH1, PTCHD1, PTDSS2, PTER, PTGDS, PTGER4, PTGES3L, PTGR2, PTH1R, PTN, PTPN11, PTPN3, PTPRR, PTTG1, PUM1, PXDC1, PXDN, PYCR2, QPCT, QSOX2, RAB20, RAB39B, RAB40B, RAB8A, RACGAP1, RAD1, RAD18, RAD51, RAD52, RAD54B, RAD54L, RALGPS2, RAN, RANBP1, RANGAP1, RAPGEF1, RAPGEF4, RAPGEF6, RASGEF1A, RASGRP3, RB1, RBBP4, RBM15, RBM24, RBM25, RBM5, RBPMS, RCBTB1, RCHY1, RCL1, RCSD1, RDH12, REEP3, REPS2, RERG, RESF1, RET, REXO1, RFC3, RFC4, RFESD, RFWD3, RFX3, RGN, RHOB, RHOF, RHOJ, RHOQ, RHOU, RIDA, RIF1, RIMBP2, RIN2, RMDN3, RMI1, RMI2, RNASEH2B, RNASET2, RNF144A, RNF19A, RNF34, RNLS, ROGDI, ROR1, RORA, RP2, RPA1, RPA2, RPA3, RPL22L1, RPP25L, RPRD1A, RPS14, RPS27L, RPS6KC1, RRM1, RRM2, RRP1B, RSPO3, RSU1, RTKN2, RTN4, RTTN, RUMY1, RUVBL1, S100A10, S100A9, S100Z, SACK1D, SACM1L, SAP30, SAR1B, SARDH, SCCPDH, SCD, SCLT1, SDAD1, SDCBP, SDR42E1, SEBOX, SEC14L1, SEC61B, SEC61G, SECISBP2L, SELENOI, SELENOP, SEMA5A, SEMA6A, SEMA6D, SERPINA4, SERPINB10, SERPINC1, SERPINF1, SERPINF2, SERPING1, SERPINI1, SESN1, SETBP1, SF3A3, SFR1, SFXN5, SGCD, SGK1, SGO1, SGTB, SH3BP2, SH3BP5, SH3KBP1, SH3TC1, SHCBP1, SHF, SHPK, SHROOM1, SIKE1, SIRT1, SIRT5, SKA2, SKA3, SKP2, SLBP, SLC12A2, SLC13A3, SLC16A1, SLC16A2, SLC16A5, SLC1A4, SLC20A2, SLC22A4, SLC22A5, SLC25A1, SLC25A12, SLC25A17, SLC25A25, SLC25A29, SLC25A30, SLC25A39, SLC25A6, SLC27A1, SLC27A4, SLC2A1, SLC2A10, SLC2A12, SLC2A3, SLC2A5, SLC2A9, SLC30A5, SLC31A1, SLC35E3, SLC35F2, SLC35H1, SLC37A4, SLC38A2, SLC38A4, SLC39A5, SLC39A8, SLC40A1, SLC43A2, SLC44A1, SLC47A1, SLC49A3, SLC4A7, SLC51A, SLC51B, SLC6A4, SLC6A6, SLC71A1, SLC7A2, SLC7A5, SLC9A6, SLC9A7, SLC9B2, SLCO1A2, SLCO1B1, SLCO1B3, SLCO2A1, SLCO2B1, SLF1, SMAD1, SMARCA1, SMARCA5, SMARCAD1, SMARCAL1, SMARCD3, SMC2, SMC4, SMC5, SMCO4, SMIM3, SMIM5, SMIM8, SMOX, SMPD4, SMPDL3A, SMYD2, SNAP91, SNAPC5, SNRPA1, SNRPB, SNU13, SNX7, SOD3, SORBS1, SOX17, SOX18, SOX5, SOX7, SOX8, SOX9, SPARC, SPATA13, SPATA20, SPEG, SPI1, SPOPL, SPTBN5, SQLE, SQOR, SREBF2, SRI, SRSF3, SRSF5, ST3GAL5, ST6GAL1, ST8SIA5, STAB1, STAB2, STARD4, STARD5, STAU2, STEAP3, STIL, STK17B, STKLD1, STMN1, STON1, STRAP, SUCO, SULT1B1, SUN1, SUV39H1, SVIL, SYNE2, SYPL1, TACC3, TADA2A, TAF15, TAP2, TAT, TBC1D14, TBC1D15, TBC1D30, TBC1D5, TBC1D8, TBC1D9, TBCE, TBL1XR1, TBPL1, TCEANC, TCEANC2, TCIRG1, TCP11L2, TCTN1, TCTN2, TDO2, TEK, TENM2, TENT5A, TERF1, TERF2, TES, TET2, TFB1M, TFDP1, TFDP2, TGIF1, THAP12, THPO, THSD7B, THYN1, TICRR, TIGAR, TINAG, TIPARP, TIPE1, TIPIN, TJP1, TK1, TLCD1, TLCD4, TLE1, TLNRD1, TLR3, TM4SF1, TM4SF4, TMCC1, TMCC2, TMEM116, TMEM119, TMEM123, TMEM14C, TMEM183A, TMEM204, TMEM208, TMEM229B, TMEM231, TMEM243, TMEM258, TMEM35B, TMEM37, TMEM38B, TMEM53, TMEM62, TMEM63A, TMEM64, TMEM86A, TMPO, TMPRSS6, TMTC2, TNFAIP1, TNFRSF11A, TNFRSF21, TNFSF10, TNIP2, TNK2, TNNC1, TNPO1, TNRC6A, TOGARAM1, TOP1MT, TOP2A, TOP3A, TOR2A, TOX3, TP53BP1, TPM1, TPMT, TPPP, TPPP2, TPRA1, TPST2, TPTE2, TPX2, TRAF7, TRANK1, TRAPPC10, TRIB2, TRIM14, TRIM24, TRIM59, TRIP12, TRIP13, TRMT10A, TRMT10C, TRNT1, TRPM1, TRPM7, TSEN15, TSEN2, TSKU, TSPAN13, TSPAN33, TSPAN8, TSR1, TTC27, TTC3, TTK, TTLL5, TTR, TUBA1C, TUBB2B, TULP1, TULP3, TUSC3, TUT7, TWSG1, TXLNA, TXNDC9, TXNL1, TYMS, UBA6, UBALD1, UBASH3B, UBE2G2, UBE2K, UBE2QL1, UBE2T, UBE3D, UCHL1, UCK2, UFSP2, UGP2, UHRF1, UPP1, UPRT, UROC1, USP1, USP45, USP5, VAMP7, VAPA, VASH2, VAV3, VCF1, VDAC3, VEZT, VIPR1, VKORC1L1, VPS13D, VPS16, VPS33B, VRK1, VSNL1, VWF, WAPL, WASHC3, WBP1L, WDFY2, WDFY3, WDR1, WDR12, WDR5, WDR75, WDR76, WDR77, WEE1, WIPI1, WNT11, WWP1, XBP1, XDH, XIAP, XPO4, YEATS2, YPEL1, YPEL2, YPEL5, YWHAH, ZBTB14, ZBTB16, ZBTB20, ZC3H11A, ZC3HAV1, ZCCHC2, ZCCHC7, ZDHHC2, ZDHHC21, ZDHHC6, ZEB2, ZFAND4, ZHX1, ZMYM2, ZMYND11, ZNF217, ZNF326, ZNG1A, ZZEF1

Column: 12864_2018_5080_MOESM3_ESM.xlsx-E20-D9_1499_AR-DEGs-Symbol
Genes (1477): A2M, AACS, AAMP, AARS1, AASS, ABAT, ABCA3, ABCA8, ABCB11, ABCB4, ABCB9, ABCC6, ABCC8, ABCG8, ABHD5, ABI3BP, ABLIM1, ABLIM2, ABRACL, ABRAXAS1, ACACA, ACADSB, ACAT2, ACBD7, ACE2, ACHE, ACKR3, ACLY, ACMSD, ACOT8, ACSBG2, ACSF2, ACSL1, ACSL4, ACSL5, ACSL6, ACSS3, ACTR6, ACY1, ADAM28, ADAMTS17, ADAMTS3, ADAMTS5, ADCY5, ADCYAP1R1, ADGRF5, ADGRL4, ADH1C, ADIPOQ, ADIPOR2, ADRA1B, ADSL, AFMID, AGA, AGAP3, AGMAT, AGMO, AGPAT2, AGPAT3, AGRN, AGXT2, AHI1, AIF1L, AIFM2, AK1, AK2, AK3, AK4, AKR1A1, AKR1B10, AKR1D1, ALCAM, ALDH18A1, ALDH1A1, ALDH1A2, ALDH6A1, ALDH9A1, ALDOC, ALG14, ALKAL2, AMD1, AMDHD1, AMN, AMOT, AMT, ANGPTL3, ANGPTL4, ANK2, ANKH, ANKRD22, ANKRD9, ANLN, ANXA13, ANXA7, AP1AR, AP2A2, AP3S1, APBB1IP, APIP, APOA4, APOA5, APOB, AQP1, ARHGAP11A, ARHGAP18, ARHGEF10, ARHGEF18, ARRDC3, ARSB, ARSL, ASAH1, ASB13, ASB5, ASMTL, ASPA, ASPH, ASPM, ASS1, ATG10, ATG13, ATN1, ATOSA, ATP1B3, ATP2B2, ATP5MC1, ATP5PO, ATP6AP2, ATP6V0D2, ATP7B, ATP8A1, AUH, AURKA, B2M, BACE2, BACH1, BAG3, BAIAP2L1, BAK1, BAMBI, BARD1, BAZ1A, BBLN, BCHE, BCKDHB, BCL2L1, BCL2L14, BCL2L15, BDH2, BECN1, BEND3, BEND4, BHLHE40, BKGD, BLMH, BLVRA, BMP10, BNIP3, BORA, BPNT1, BRCA1, BRI3BP, BRINP1, BSG, BST1, BTG2, BUB1, BUB1B, BZW1, C11orf96, C1QTNF7, C1R, C1S, C3AR1, C3orf18, C4BPA, C5, C5orf24, C6, C7orf25, C8A, C8B, C8orf76, CA5B, CA9, CABIN1, CADPS2, CALCRL, CAMK4, CAPSL, CARHSP1, CASK, CASP1, CASP8, CAST, CBR1, CBY1, CC2D2A, CCDC15, CCDC47, CCDC80, CCDC82, CCN4, CCNB2, CCNG2, CCNJ, CCNL2, CCT8, CD151, CD36, CD3D, CD3E, CD74, CD81, CD9, CDC20, CDC37L1, CDC42EP3, CDCA3, CDH17, CDH2, CDHR2, CDK1, CDKN2B, CDKN3, CDO1, CDS1, CDT1, CEBPG, CENPH, CENPI, CENPK, CENPN, CENPP, CENPQ, CENPW, CEP192, CEP43, CEP78, CEP85L, CEPT1, CES1, CETP, CFAP36, CFI, CHAC1, CHCHD5, CHCHD7, CHIA, CHID1, CHKA, CHODL, CHP1, CHRNA7, CIDEC, CIRBP, CISH, CKAP2, CKS1B, CKS2, CLDN1, CLDN2, CLDN5, CLEC3B, CLINT1, CLIP1, CLPX, CLUH, CMBL, CMC2, CNN2, CNP, CNPY2, CNTF, COA7, COBLL1, COCH, COL14A1, COL18A1, COL1A2, COL3A1, COL5A1, COL5A2, COL6A2, COLEC10, COLEC11, COPS3, COQ10B, COQ6, COQ7, CORO2A, COX5A, CP, CPB2, CPEB3, CPEB4, CPED1, CPN1, CPPED1, CPQ, CPT1A, CREB3L3, CREG1, CRHBP, CRHR2, CRIM1, CRISPLD1, CRMP1, CROT, CRTC1, CRY2, CSF2RA, CSNK1G1, CSRNP1, CTBP1, CTDSPL, CTNNB1, CTNND2, CTR9, CTSO, CTSV, CTSZ, CXADR, CYFIP2, CYP1A1, CYP27A1, CYP2D6, CYP2W1, CYP39A1, CYP4B1, CYP4V2, CYP7A1, CYTH3, DAB1, DAB2, DAB2IP, DACT2, DAPP1, DBF4, DBI, DBNDD2, DCAF10, DCAF12, DCBLD1, DCDC2, DCK, DCPH1, DCT, DDC, DELE1, DENND10, DENND4A, DEPDC1, DGKQ, DGKZ, DHCR24, DHCR7, DHFR, DHRS3, DHX29, DIDO1, DIO3, DKC1, DKK3, DLC1, DLGAP5, DMXL2, DNAAF4, DNAJB6, DNAJB9, DNAJC12, DNAJC3, DNLZ, DNM1, DOCK2, DOCK7, DOK2, DPP4, DRAM1, DRD4, DTNA, DTWD1, DTX3L, DUS1L, DUSP14, DUSP15, DUSP23, DUSP8, DYNC1LI1, DYNC2LI1, DZIP1, E2F7, E2F8, EAF1, EAF2, ECHDC2, ECT2, EEF1B2, EEF2K, EGFR, EGLN1, EHBP1, EHD3, EHHADH, EIF2AK4, EIF3A, ELF3, ELOVL1, ELOVL2, ELOVL5, ELOVL6, ELP6, ENOX1, ENPEP, ENPP2, ENPP3, ENTPD8, ENTREP1, EP300, EPB41, EPB41L4A, EPB41L5, EPCIP, EPHX1, EPHX2, ERCC6L, EREG, ERG, ERG28, ERLIN1, ERO1B, ERP29, ERRFI1, ESCO1, ESCO2, ESRRG, ETFBKMT, ETFRF1, ETNK2, ETNPPL, EVI5, EXD3, EYA3, F11, F2, F2RL1, F5, F9, FA2H, FABP5, FABP7, FADS1, FADS2, FAHD1, FAM110B, FAM135A, FAM149A, FAM177A1, FAM20A, FAM3D, FAM53A, FANCC, FANCL, FARP1, FASN, FAT1, FBH1, FBLN1, FBLN2, FBN2, FBN3, FBP2, FBXO22, FBXO25, FBXO32, FBXO33, FBXO9, FCHSD2, FDFT1, FDPS, FDXR, FGD3, FGF23, FGFR1, FGFR2, FGFR3, FGFRL1, FGGY, FHIT, FHL2, FKBP10, FKBP5, FKBP8, FKTN, FMNL2, FN3K, FNDC3B, FNIP1, FOXM1, FRK, FRY, FSHR, FST, FSTL1, FUBP3, FUCA1, FZD2, FZD4, FZD5, FZD6, G6PC2, GAB2, GABARAPL1, GADD45G, GALC, GALK1, GALK2, GALNS, GALNT7, GARNL3, GAS2, GATA5, GATD1, GATM, GBA2, GBE1, GCLC, GCNT4, GCNT7, GDA, GDPD1, GEM, GGT5, GIGYF2, GIMAP8, GINS1, GJA1, GLB1L2, GLCCI1, GLDC, GLIPR1, GLIPR2, GLT8D1, GLTP, GLUL, GM2A, GNAI1, GNB4, GNG10, GNG13, GNG4, GNPAT, GOLIM4, GPALPP1, GPAM, GPAT3, GPAT4, GPBP1L1, GPCPD1, GPLD1, GPR39, GPRC5A, GPT2, GPX3, GRAMD1B, GRIP2, GSTA2, GSTZ1, GTF3C6, GTPBP4, H2AC20, H2AZ1, H2BC17, H3-5, H3C15, H4C11, HAL, HAO2, HARBI1, HAUS3, HAVCR1, HBE1, HBEGF, HDAC4, HDAC9, HDIP1, HDX, HEBP1, HEMK1, HEPH, HEXB, HEXIM1, HGD, HGFAC, HGSNAT, HHIP, HIBADH, HIC2, HIP1R, HKDC1, HLA-A, HLA-DMA, HLA-DPB1, HLCS, HMBOX1, HMGCL, HMGCR, HMGCS1, HMGN3, HMMR, HMOX1, HMOX2, HNMT, HNRNPDL, HOXA5, HPCAL1, HPS5, HPX, HS3ST3B1, HS6ST2, HSD11B1, HSD17B12, HSD17B7, HSD3B2, HSP90AB1, HSPA2, HSPA4L, HSPD1, HVCN1, HYAL1, IARS2, ID2, IDH1, IDI1, IDNK, IFIH1, IFRD1, IFT80, IGF1, IGF2BP2, IGF2BP3, IGFALS, IGFBP1, IGFBP2, IGFBP4, IKZF5, IL16, IL1R1, IL1RAP, IL20RA, IL31RA, IMMP2L, IMPA2, INSIG1, INSYN2A, IP6K2, IQGAP2, IQSEC1, IRF1, ITGB2, ITGB5, ITGBL1, ITIH2, IVNS1ABP, JAK1, JAM2, JCAD, JPT1, KAT2B, KBTBD12, KCNK5, KCNMA1, KCTD14, KCTD6, KDM4A, KDM4B, KIAA0232, KIAA0319L, KIAA0930, KIF11, KIF15, KIF23, KIF25, KIF4A, KIZ, KLB, KLF10, KLF13, KLHL2, KLHL25, KLHL3, KMT2E, KPNA2, KREMEN1, KRT19, KRT20, KXD1, KYAT1, KYNU, L3HYPDH, LACC1, LAMB1, LAMB3, LAMP2, LAPTM4B, LARP1, LBR, LCAT, LDB2, LDHA, LDLRAD3, LDLRAD4, LDLRAP1, LECT2, LGALS1, LGALS2, LGALS8, LGALSL, LGI1, LHFPL5, LHFPL6, LIFR, LIG4, LIMA1, LIMK1, LIMS1, LIPA, LIPC, LIPG, LIPH, LMAN1, LMF1, LMLN, LMO7, LONRF1, LOX, LOXL1, LPAR6, LPCAT3, LPIN2, LPL, LRP1, LRP4, LRRC1, LRRC39, LRRC40, LRRC8B, LRRC8D, LRRFIP1, LRRFIP2, LSS, LTO1, LUC7L3, LYN, LYPLAL1, LYRM1, MAN1B1, MAN2A1, MAP1LC3B, MAPK6, MARCHF2, MARCHF6, MASP2, MAT1A, MBL2, MC5R, MCCC1, MCCC2, MCEE, MCF2L, MCM2, MCM3, MCM4, MCM5, MDK, ME1, MED13L, MEF2A, MEF2C, MEF2D, MELTF, MEMO1, MET, METAP1, METAP1D, METTL23, MFGE8, MFSD2A, MGST3, MIA2, MIMS1, MIPEP, MIS12, MITD1, MLEC, MLH1, MMADHC, MMP1, MMP7, MOB1B, MOB2, MOGAT1, MOV10, MPC1, MPEG1, MPPE1, MPPED1, MRC1, MRPL15, MRPL27, MRPS10, MRPS7, MSMO1, MTCL1, MTFR2, MTPN, MTTP, MUSTN1, MVB12B, MVD, MYBL1, MYC, MYCT1, MYL4, MYO1C, NAAA, NAALADL2, NABP1, NAE1, NAMPT, NANS, NAP1L1, NAPEPLD, NARF, NAT1, NBN, NCALD, NCAM1, NCAPD2, NCAPG, NCAPH, NCKAP5, NCOR1, NDRG1, NDUFA10, NDUFA5, NDUFC2-KCTD14, NDUFS4, NECTIN3, NEDD4, NEGR1, NEK2, NEK3, NEK7, NELFA, NEO1, NFYC, NGEF, NID1, NID2, NIM1K, NIPA2, NIPAL4, NIPSNAP2, NIPSNAP3A, NIT2, NLK, NLN, NMI, NMRK1, NNT, NOS2, NPM1, NPR3, NPTX2, NR0B2, NR1D2, NR1H4, NR2C1, NRSN1, NRXN1, NSDHL, NSMCE2, NSMCE4A, NSUN3, NT5C2, NT5C3B, NTRK2, NTSR1, NUB1, NUBP2, NUBPL, NUDT1, NUDT15, NUDT8, NUF2, NUFIP2, NUGGC, NUMB, NUP210, NUP42, NUSAP1, NXN, NXT2, OAT, OBSCN, ODC1, ODR4, OGDHL, OGFOD3, OGT, OLFM3, ORAI2, ORMDL1, OSBPL10, OSGIN1, OSMR, OTOP1, OVCH2, P2RX4, P4HA1, PABIR2, PACRG, PAFAH2, PAH, PAICS, PALMD, PAM, PAMR1, PANK3, PANK4, PAPSS2, PAQR7, PARP14, PARP4, PARP9, PBK, PCCA, PCF11, PCMTD1, PCSK6, PCYOX1, PDCD2, PDCD4, PDE3B, PDE8A, PDGFA, PDGFRL, PDHA1, PDHB, PDK4, PDLIM1, PDPK1, PECAM1, PEMT, PER3, PEX1, PEX11A, PFKFB4, PFKL, PGD, PGM1, PGM2, PGP, PHACTR2, PHLDA2, PHOSPHO1, PHYHD1, PID1, PIGB, PIGC, PIGR, PIK3AP1, PIK3CG, PIK3IP1, PIK3R3, PIM3, PIP5K1B, PISD, PKD2, PKHD1, PKP2, PLA2G15, PLA2G7, PLA2R1, PLAGL1, PLCXD1, PLEKHA3, PLEKHH2, PLIN1, PLIN2, PLK1, PLK4, PLPP3, PLPPR5, PLXNA4, PM20D2, PMP22, PMVK, PNISR, PNRC1, PNRC2, POF1B, POGLUT3, POLD3, POLDIP2, POLG2, POMK, PON2, POSTN, PPA1, PPARA, PPARD, PPARG, PPARGC1A, PPAT, PPFIBP2, PPIC, PPM1K, PPP1R3B, PPP1R9A, PPP2R3A, PPP2R5D, PPP4R2, PRC1, PRDX6, PRELID1, PRELID3A, PREX1, PRKCE, PRKX, PROC, PROZ, PRRG1, PRSS23, PRSS35, PSAT1, PSEN2, PSME3, PSMG2, PSPH, PTCH1, PTDSS2, PTER, PTGDS, PTGER4, PTGES3L-AARSD1, PTGFRN, PTGR2, PTH1R, PTN, PTPN11, PTPN3, PTPRR, PTTG1, PUDP, PXDC1, PXDN, PYCR2, QPCT, QSOX2, RAB20, RAB24, RAB39B, RAB5A, RAB5IF, RAB8A, RABGAP1L, RACGAP1, RAD21, RALGPS2, RANGAP1, RAPGEF1, RAPGEF4, RASGEF1A, RASSF2, RASSF8, RB1, RBM25, RBP4, RBP7, RCN1, RDH12, REEP1, REEP3, REPS2, RERG, RET, RETREG1, RFESD, RFWD3, RFX3, RGS4, RGS5, RHAG, RHBDF1, RHOB, RHOF, RHOJ, RHOQ, RHOU, RIDA, RIMBP2, RIN2, RIOK3, RIPOR2, RMDN3, RMI1, RMI2, RNASET2, RNF144A, RNF34, RNLS, ROGDI, RORA, RP2, RPP25L, RPP38, RPRD1A, RPS14, RPS25, RPS27L, RPS6KA1, RRM2, RRM2B, RRP1B, RSPO3, RSU1, RUMY1, RWDD3, RYBP, S100A10, S100A9, S100Z, SACK1D, SAR1B, SARM1, SCAP, SCCPDH, SCD, SCN4A, SDCBP, SDF4, SDSL, SEC14L1, SEC16B, SEC31B, SEC61G, SECISBP2L, SEL1L3, SELENOI, SELENOP, SEMA6A, SEMA6D, SEPTIN8, SERINC3, SERPINA1, SERPINA12, SERPINB10, SERPINF1, SERPINF2, SERPINI1, SESN1, SETBP1, SETD9, SFTPA2, SGK1, SGO1, SGTB, SH3BGRL2, SH3BP2, SH3BP5, SH3KBP1, SH3TC1, SHF, SIRT1, SIRT5, SIRT7, SKA3, SLBP, SLC12A2, SLC13A3, SLC16A1, SLC16A2, SLC16A5, SLC17A9, SLC1A4, SLC1A6, SLC22A2, SLC22A4, SLC23A1, SLC25A12, SLC25A25, SLC25A29, SLC25A30, SLC25A4, SLC25A6, SLC27A1, SLC27A4, SLC2A10, SLC2A12, SLC2A3, SLC2A5, SLC30A5, SLC31A1, SLC35E3, SLC35H1, SLC37A4, SLC38A2, SLC38A4, SLC38A7, SLC41A2, SLC44A1, SLC44A3, SLC46A3, SLC4A7, SLC51A, SLC66A2, SLC6A4, SLC6A6, SLC7A10, SLC7A2, SLC7A5, SLC7A6, SLC9A6, SLC9A7, SLCO1A2, SLCO1B1, SLCO2A1, SLCO2B1, SLCO4A1, SLIT3, SLX9, SMAD1, SMARCA1, SMARCA5, SMARCAL1, SMARCD3, SMC2, SMC4, SMC5, SMOC1, SMOX, SMPDL3A, SMS, SMYD2, SNAP91, SNX22, SNX7, SOCS3, SOD3, SORBS1, SORL1, SOX5, SOX8, SPATA13, SPATA20, SPATA4, SPI1, SPIDR, SPIRE2, SPOPL, SPR, SPRING1, SPTBN5, SQLE, SRBD1, SREBF2, SRL, SRSF5, SSPN, ST3GAL1, ST8SIA5, STAB2, STARD4, STARD5, STAU2, STC2, STEAP3, STK11, STK17B, STKLD1, STON1, SUCLG1, SUCO, SUFU, SUGCT, SULT1B1, SUN1, SUPT3H, SURF1, SVIL, SYDE2, SYNE2, SYNGR2, SYNGR3, SYPL1, TADA2A, TAF15, TAP2, TAPT1, TBC1D14, TBC1D15, TBC1D30, TBC1D5, TBC1D8, TBC1D9, TBCA, TBL3, TBPL1, TCEA2, TCEANC, TCIM, TCIRG1, TCN2, TCP11L2, TCTN1, TCTN2, TDO2, TECR, TEK, TENM2, TENT5A, TERF1, TET2, TFB1M, TFCP2L1, TFG, TGFBR3, THAP12, THSD7B, TIMM8A, TIMP3, TINAG, TIPE1, TJP1, TK1, TKFC, TLCD1, TLCD4, TLE1, TLNRD1, TLR2, TLR3, TM4SF4, TM6SF1, TM6SF2, TMCC1, TMCC2, TMEM135, TMEM138, TMEM14C, TMEM165, TMEM183A, TMEM184A, TMEM229B, TMEM243, TMEM37, TMEM53, TMEM62, TMEM63A, TMEM64, TMPRSS2, TMPRSS6, TMTC2, TNFRSF11A, TNFRSF21, TNFSF10, TNIP2, TNK2, TNNC1, TOB2, TOGARAM1, TOM1L2, TOP2A, TOR2A, TP53INP1, TPMT, TPPP, TPPP2, TPRA1, TPST2, TPTE2, TPX2, TRAF7, TRANK1, TRAPPC10, TRIB2, TRIM14, TRIM33, TRIM47, TRIM59, TRIP11, TRMT11, TRPM1, TRPM7, TRPM8, TSC22D1, TSKU, TSPAN13, TSPAN8, TSPAN9, TSR1, TTC13, TTC3, TTC32, TTK, TTL, TTLL5, TTPA, TTR, TTYH2, TUBA1A, TULP1, TULP3, TUT7, TXNDC9, TXNL1, TXNRD3, TYMS, U2SURP, UBALD1, UBASH3B, UBE2G2, UBE2K, UBE2T, UCHL1, UCK2, UGDH, UGP2, UGT1A1, ULK1, UPF1, UPP1, URM1, UROC1, USP5, USPL1, VAPA, VASH2, VASN, VAT1, VAV3, VCF1, VEZT, VILL, VIPR1, VKORC1L1, VNN1, VPS13D, VPS33B, VSNL1, WAPL, WASHC3, WBP1L, WDFY2, WDFY3, WDR1, WDR45B, WDSUB1, WWP1, XDH, XIAP, XKRX, YEATS2, YPEL1, ZBTB16, ZC3H11A, ZC3HAV1, ZCCHC2, ZDHHC2, ZDHHC21, ZDHHC4, ZFAND4, ZHX1, ZMYND11, ZNF217, ZNRF2

Column: 12864_2018_5080_MOESM3_ESM.xlsx-D1-D3_643_AR-DEGs-Symbol
Genes (639): AACS, AASS, ABCA8, ABCB1, ABCB9, ABCC8, ABCG5, ABCG8, ABHD12, ABHD5, ACACA, ACAD11, ACADSB, ACAT2, ACBD7, ACLY, ACOX1, ACSBG2, ADA, ADAMTS5, ADCY5, ADH1C, ADRA1B, ADSL, AGAP3, AGPAT4, AK1, AK3, AKR1A1, AKR1D1, ALDH18A1, ALDH9A1, ALDOC, AMD1, AMN, ANG, ANGPTL3, ANGPTL4, ANKRD9, ANLN, ANXA13, AP1AR, AP3S2, APOA4, ARHGEF1, ARHGEF18, ARRDC4, ARSB, ARSD, ASB5, ASMTL, ASS1, ATP1B3, B2M, B4GALT6, BACH1, BAK1, BASP1, BAZ1A, BCHE, BCKDHB, BCL2A1, BEND4, BHLHE41, BLVRA, BMP5, BNIP3, BORCS6, BRINP1, BTBD8, BTG1, BTG2, BUB1, C1QTNF9, C1R, C1S, C8A, C8B, C8G, CA13, CABIN1, CAMK2D, CCBE1, CCDC14, CCDC57, CCDC92, CCN1, CCNG2, CD151, CD74, CDC42EP3, CDHR2, CDKN2A, CDKN2B, CDO1, CEMIP, CENPV, CEPT1, CES1, CETP, CFAP100, CFAP36, CFI, CHIA, CHKA, CHMP4C, CLDN5, CMBL, CNN3, CNP, CNPY2, COA7, COBLL1, COL18A1, COL3A1, COL5A2, COL8A1, COLEC10, COMT, COQ10B, COQ9, CORO2A, CP, CPED1, CPN1, CPT1A, CREB3L3, CREBL2, CREG1, CRHBP, CRHR2, CRISPLD1, CROT, CSNK1G1, CSRNP1, CTH, CYFIP2, CYP1A2, CYP1B1, CYP2U1, CYP3A7, CYP4B1, CYP4V2, CYP7B1, CYRIA, DAPP1, DBF4, DCDC2, DECR1, DEGS1, DHCR24, DHCR7, DHRS3, DIO3, DLC1, DNAJB9, DNAJC12, DNM1, DOCK7, DOCK9, DPP4, DPYD, DRAM1, DTNA, DUSP14, DUSP23, DUSP8, DYNC1LI1, E2F7, EAF2, ECHS1, ECI2, EGFR, EGR1, EHBP1, EHHADH, EIF4EBP1, ELF3, ELOVL2, ELOVL5, ELOVL6, ENPEP, ENPP2, ENPP3, EPHA1, EREG, ESCO1, ESCO2, ETNPPL, F11, F2RL1, F5, F9, FABP7, FADS1, FADS2, FAM110B, FAM135A, FAM162A, FAM20A, FAM53A, FASN, FAT1, FBH1, FBLN1, FBXO9, FDFT1, FDPS, FDXR, FER1L6, FGA, FGD3, FGF19, FGFR3, FGFRL1, FHL2, FICD, FKBP5, FN1, FN3K, FNIP1, FPGS, FRK, FRRS1, FST, FZD2, G0S2, GADD45B, GALC, GARNL3, GATA5, GCAT, GCNT2, GFRA3, GGT5, GK, GLCCI1, GLIPR2, GLTP, GNG10, GNG12, GNPAT, GPAM, GPAT4, GPR39, GPRC5A, GPT2, GRAMD1B, GRB10, GSTA4, GSTZ1, H2AZ1, HADHA, HADHB, HAL, HAO2, HDAC9, HDX, HEMK1, HERPUD1, HHIP, HIP1R, HKDC1, HMGCL, HMGCLL1, HMGCR, HMOX1, HPGDS, HSD17B7, HSP90AB1, HSP90B1, HSPH1, HTATIP2, IDI1, IFI27L2, IFI6, IFRD1, IFT80, IGDCC4, IGFBP1, IGFBP2, IKBIP, IL18, INPP5A, INSIG1, IP6K2, IRF1, IRF6, IRS4, ITGB2, ITGBL1, ITPR3, JMJD6, JPH1, JUN, KAT2B, KCNJ8, KCNK5, KCNMA1, KCTD14, KDSR, KIAA0930, KIAA1958, KIF25, KLF10, KLF15, KLF6, KLHL2, KLHL3, KLHL42, KRT19, KRT20, KYNU, L3HYPDH, LAMB1, LAMB3, LAMP2, LAPTM4B, LCAT, LDB3, LDHB, LDLR, LDLRAP1, LECT2, LETM2, LGALS2, LGALSL, LGI1, LHFPL5, LIMD1, LIPA, LIPC, LIPG, LMO7, LNPK, LPAR6, LPCAT3, LPIN2, LPL, LRRC40, LSP1, LSS, LYN, MAN1A1, MAN1B1, MAN2B2, MAP3K5, MAPK6, MASP2, MBL2, MC5R, MCCC1, MCCC2, ME1, MEF2C, MEIOB, METTL22, METTL23, MFSD2A, MGARP, MGLL, MGP, MGST3, MLEC, MMADHC, MMP1, MOGAT1, MPC1, MPP1, MPPE1, MSMO1, MTUS1, MVD, MXRA8, MYBL1, MYH15, MYL4, MYLK, NAAA, NANP, NANS, NAPEPLD, NCOA7, NDFIP1, NDRG1, NDUFA10, NEBL, NEDD4, NEK3, NEU2, NID1, NID2, NIT2, NLK, NMRK1, NPR3, NR0B1, NRSN1, NRXN1, NSDHL, NSUN3, NTRK2, NTSR1, NUFIP2, NUP42, NXNL2, OBSCN, ODC1, OGDHL, ORMDL1, OSBPL6, OSGEPL1, OSMR, OXCT1, PAH, PALMD, PANK1, PANK3, PARP9, PCMTD1, PCYOX1, PDCD4, PDIA4, PDK3, PDK4, PDLIM1, PDLIM5, PDZK1, PER2, PER3, PEX1, PGM1, PGM2, PGP, PHLDA2, PHYHD1, PI3, PID1, PIGC, PIK3AP1, PIM3, PISD, PIWIL1, PLAGL1, PLCXD1, PLIN2, PLXNA4, PMEPA1, PNPLA3, PNRC2, POLDIP2, PPARD, PPARG, PPARGC1A, PPM1K, PPP1R3B, PPP4R2, PRELID3A, PREX1, PRKCD, PRKCE, PRMT3, PROZ, PRSS23, PTCH1, PTDSS1, PTGDS, PTH1R, PTPRG, PTPRR, PXDC1, QSOX2, RAB11FIP4, RAB20, RAB5A, RAB8A, RAPGEF2, RB1, RDH12, REEP5, REPS2, RHBDF1, RHOU, RIMBP2, RMI2, RNASEL, RNASET2, RNF144A, RO60, RPS6KA6, RSPO3, RSU1, RTN4, RXRG, S100A10, S100A9, S100Z, SAR1B, SCCPDH, SCD, SCHIP1, SDC1, SDC2, SECISBP2L, SELENOI, SELENOP, SEMA6D, SERPINA4, SERPINB10, SERPINF1, SERPINF2, SGK1, SGK2, SGMS1, SH3KBP1, SHROOM1, SKIL, SLC16A1, SLC16A2, SLC16A5, SLC22A5, SLC25A25, SLC25A29, SLC25A4, SLC25A47, SLC27A1, SLC2A12, SLC2A3, SLC37A4, SLC38A4, SLC39A8, SLC41A2, SLC41A3, SLC47A1, SLC4A7, SLC6A12, SLC6A4, SLC6A6, SLC71A1, SLC7A2, SLC9A7, SLCO1B1, SLCO2B1, SMARCAL1, SMPD1, SMPDL3A, SMYD2, SNAP91, SORBS1, SOX8, SOX9, SPEG, SPRY1, SPTBN5, SQLE, SREBF2, SRGAP1, SRPK2, SRSF5, SSPN, ST3GAL5, STAB2, STARD4, STARD5, STEAP3, STRIP2, SUCO, SULT1B1, SUV39H2, SVIL, SYPL1, TADA2A, TAP2, TBC1D30, TBC1D5, TBC1D8, TBPL1, TCIRG1, TEN1, TENM2, TENT5A, TES, TGFB3, TGIF1, THAP12, THSD7B, TIMM17A, TIMP3, TINAG, TLCD1, TLE1, TLN2, TLNRD1, TM4SF4, TMCC2, TMEM204, TNFAIP1, TNFRSF21, TNFSF10, TNNC1, TP53INP1, TPPP2, TRAF7, TRAPPC10, TRIB2, TRIP11, TRPM1, TSPAN8, TSPAN9, TSR1, TTR, TUBB2B, TULP1, UBALD1, UBE2J1, UBE3C, UBXN2A, UCHL1, UCK2, UGP2, UGT1A1, UMPS, UPP2, UPRT, UROC1, VASH2, VIPR1, VPS13D, VPS33B, VSNL1, VWF, WAPL, WBP1L, WDR1, WWP1, ZBTB16, ZDHHC21, ZHX1, ZNF532
